Source: Rummagene, which extracts columns of genes from supplementary tables. Genes are given as human symbols even where the study used another organism, and not in the table's order.

Genes (5): CDC73 MITF CDKN2B PBRM1 TMEM127
Column: v1.xml--Gene

Paper: PMC12101722
